Gene lists read by software from the paper's tables and supplementary files (Rummagene). Names were converted to human gene symbols, whatever the organism studied; row order is not kept.

Genes (36): CLIC5, WDR33, FLACC1, CASP8, PTPN12, ACTG1, ALS2CL, WDR49, FAM240A, RARRES1, PLA2G7, DAW1, RPLP0, TRAK2, HOATZ, SPHKAP, EIF4H, CDC16, ECT2L, THAP9, NR5A2, PXYLP1, UACA, CFAP45, TEKT1, DEF6, SCP2, NEK10, RALY, MGAT4C, DOCK4, PHF21A, UBXN10, SPATA18, SMTNL2, MAPK1
Column: Table_8.XLSX-Sheet1-Unnamed_2
Caption: study, 62 potential lncRNA target genes were found, with 100 kbp as the cutoff (**Supplementary Table S8**)  Click here for additional data file

Genes (25): WDR49, DAW1, RALY, DOCK4, PHF21A, GCN1, SCUBE3, SPATA18, ACTG1, WDR33, TEKT1, NEK10, PLA2G7, SCP2, FLACC1, MAPK1, HOATZ, NR5A2, ECT2L, BTG4, SEC31A, UACA, RARRES1, CFAP45, EIF4H
Column: Table_8.XLSX-Sheet1-Unnamed_5
Caption: study, 62 potential lncRNA target genes were found, with 100 kbp as the cutoff (**Supplementary Table S8**)  Click here for additional data file

Genes (5): SCP2, PXYLP1, PHF21A, DOCK4, WDR49
Column: fvets-08-838703.nxml--Unnamed_0
Caption: in cis-regulation, the first 5 and the last 5 lncRNA-gene pairs were listed in **Table 1**  Differentially expressed lncRNA-gene pairs between high and low egg production groupsDOCK4WDR49ENSSSCG00000033862SCP2PXYLP1PHF21A

Genes (8): CCR1, RSAD2, NR5A2, DRC7, BET1L, CFAP161, GAPDH, LRRC46
Column: Table_1.XLSX-Sheet1-Unnamed_2
Caption: SYBR Premix Ex Taq kit (TaKaRa, Dalian, China), and the primers were shown in **Supplementary Table S1**  Click here for additional data file

Paper: PMC8908959
